Source: Rummagene, which extracts columns of genes from supplementary tables. Genes are given as human symbols even where the study used another organism, and not in the table's order.

Genes (15): ACADSB CUBN CYP11A1 CYP1A1 CYP24A1 CYP27A1 CYP27B1 CYP2C9 CYP2J2 CYP2R1 CYP3A4 DHCR7 GC NADSYN1 PTH
Column: Table_1.docx-0-Gene
Caption: 90%. The basic characteristics of the SNPs are listed in the supplementary information ( **Table S1**)  Click here for additional data file

Paper: PMC9792855
